Paper: PMC9036134 (part 2 of 32)
Gene lists read by software from the paper's tables and supplementary files (Rummagene). Names were converted to human gene symbols, whatever the organism studied; row order is not kept.

Column: mmc2.xlsx-TableS1-Unnamed_4
Caption: uninfected controls. Among different sets of DEGs identified over time in females and males (**Tables S1**)  Table S1. Female ferrets: Differentially expression genes, related to Figure 2
Genes (1572): A4GALT, ABCB4, ABCC12, ABCD1, ABCG1, ABHD2, ABHD3, ABI3BP, ACOD1, ACOX2, ACOXL, ACP3, ACSF2, ACSS1, ACSS3, ACTA1, ACTB, ACTR2, ACTR3, ACVRL1, ADAD1, ADAMTS12, ADAMTS9, ADAP2, ADAR, ADAT1, ADGRE1, ADGRE5, ADGRF5, ADGRG5, ADGRG6, ADGRL3, ADISSP, ADORA3, ADRA1B, AEN, AFDN, AFF1, AGO2, AGPAT2, AGPAT4, AGPAT5, AGRN, AGTRAP, AHCYL2, AIFM2, AKAP7, ALAS1, ALDH1A1, ALDH3B1, ALDH7A1, ALPK1, AMOTL2, AMPD1, ANGPTL6, ANKFY1, ANKRD22, ANKRD33B, ANKS1A, ANLN, ANPEP, ANXA1, ANXA11, ANXA3, ANXA4, ANXA5, AOAH, AOX1, AP3S2, APAF1, APLP2, APOBR, APOE, APOF, AQP9, ARAP2, ARCN1, ARFGEF3, ARHGAP10, ARHGAP15, ARHGAP26, ARHGAP27, ARHGAP29, ARHGEF10L, ARHGEF15, ARHGEF2, ARID3A, ARID5A, ARL11, ARL14, ARL5B, ARL8A, ARPC5, ARRDC2, ARRDC3, ARSB, ART3, ASAP2, ASCC3, ASRGL1, ATAD1, ATF3, ATL3, ATP10A, ATP13A1, ATP6AP1, ATP6V0A1, ATP6V0B, ATP6V0C, ATP6V1A, ATP6V1F, ATP9A, AVPR1A, AXL, AZI2, B2M, B3GALNT2, B3GNT2, B3GNT4, B4GALT6, BAG3, BAHCC1, BAK1, BATF, BATF2, BATF3, BAZ1A, BAZ2A, BCAP31, BCAT1, BCL2L14, BCL2L15, BCL3, BCL6, BDH1, BDKRB1, BGN, BIRC3, BLOC1S6, BLTP1, BMAL2, BMP3, BMP6, BMPER, BMPR2, BNC1, BOC, BPI, BRI3, BST1, BTC, C1QB, C1QC, C1QTNF5, C1QTNF6, C1R, C1RL, C1S, C21orf91, C3, C3orf38, C4BPB, C4orf33, C5AR1, C6orf132, C7, C9orf72, CAB39L, CACNA1A, CACNA1E, CACNA1H, CACUL1, CADM3, CALCOCO2, CALML4, CALR, CAMKMT, CAPG, CAPNS1, CAPZA1, CARD19, CARS1, CASP10, CASP7, CASP8, CAST, CASZ1, CATSPER2, CBLN3, CBX4, CC2D2A, CCDC127, CCDC134, CCDC18, CCDC186, CCDC24, CCDC40, CCDC80, CCL13, CCL2, CCL24, CCL5, CCL8, CCN3, CCND3, CCNE1, CCNE2, CCNJ, CCNL1, CCNY, CCR1, CCSER1, CD14, CD163, CD177, CD274, CD47, CD5L, CD69, CD80, CD81, CD83, CD86, CDA, CDC42BPB, CDC42EP2, CDC42EP4, CDCA7, CDH1, CDH11, CDH17, CDH23, CDHR2, CDHR4, CDHR5, CDK17, CDKN1A, CDKN2AIP, CDKN2B, CEBPB, CEBPE, CELF2, CENPA, CEP135, CEP170, CERCAM, CES2, CFAP126, CFAP276, CFLAR, CFP, CGAS, CH25H, CHAF1B, CHD1, CHD5, CHI3L1, CHIT1, CHMP5, CHORDC1, CHRNB1, CHRNE, CHST11, CHURC1, CIART, CIB3, CIMIP6, CKS1B, CLCC1, CLDN1, CLDND1, CLEC10A, CLEC1A, CLEC2A, CLEC2B, CLEC4D, CLEC4G, CLEC7A, CLEC9A, CLIC5, CLIP1, CLMP, CLTA, CMKLR1, CMPK2, CMTR1, CMTR2, CMYA5, CNNM4, CNOT8, CNP, CNPY3, CNRIP1, COL17A1, COL1A2, COL21A1, COL3A1, COL4A1, COL6A1, COL6A2, COL9A3, COLEC12, COQ2, CP, CPA3, CPAMD8, CPEB3, CPEB4, CPLX1, CPLX4, CPO, CPVL, CRACR2A, CREBRF, CREM, CRISP3, CRTAM, CRYAB, CRYBG1, CSF1, CSF1R, CSF2RB, CSF3R, CSGALNACT2, CSPG5, CSRNP1, CST7, CSTA, CTDNEP1, CTIF, CTRL, CTSB, CTSO, CTSS, CTSZ, CTTNBP2NL, CXCL10, CXCL11, CXCL9, CYB5R1, CYB5R4, CYBA, CYBB, CYLD, CYP11A1, CYP27B1, CYP2U1, CYREN, CYRIA, CYTH4, DAAM2, DAB2, DAB2IP, DAPP1, DCBLD2, DCN, DCST2, DDR2, DDX24, DDX60, DEAF1, DENND2C, DENND5A, DENND6A, DEPDC1B, DEPP1, DGAT1, DGKB, DGKH, DGKI, DGLUCY, DHDH, DHRSX, DHX58, DMD, DMXL2, DNAI4, DNAJB1, DNAJB4, DNAJC15, DNAJC5B, DNASE1L3, DNPEP, DOCK10, DOCK4, DOCK7, DOCK8, DOP1B, DPEP1, DPEP2, DPP9, DPYD, DRAM1, DRAM2, DTNBP1, DTX2, DTX3L, DUSP1, DUSP18, DUSP4, DUSP5, DYNC1H1, DYNLT1, E2F3, ECPAS, ECRG4, ECT2, EDEM2, EEF1AKMT3, EFEMP1, EFHD1, EFHD2, EFNB2, EGFR, EGLN3, EHD1, EHD4, EIF2AK2, EIF4EBP1, EIF4G3, EIF6, ELF1, ELF4, ELL2, ELMO1, ELMO2, EMILIN2, EMP2, ENAH, ENOX1, ENPP3, ENPP4, ENPP7, ENTPD4, ENTREP1, EPB41L2, EPB41L3, EPB41L4B, EPHA2, EPHB2, EPS8, EPSTI1, EPX, ERAP1, ERAP2, ERBB3, ERG, ERP29, ESR1, ETNK1, ETS2, ETV6, ETV7, EXT1, EZR, FAM13A, FAM184A, FAM193B, FAM20A, FAM20C, FAM216B, FAM234B, FAM3B, FAM78A, FAP, FAS, FBH1, FBXL5, FBXO6, FCER1G, FCHO2, FCHSD2, FCRL2, FEM1C, FGF10, FGFR1, FGR, FHL3, FILIP1L, FKBP4, FKBP5, FLOT1, FLVCR2, FMNL2, FMOD, FMR1, FN1, FOLR2, FOSL2, FOXC1, FRMD4B, FSTL3, FUCA2, FYB1, FZD2, FZD4, GAB2, GADD45A, GADD45B, GALK2, GALNT3, GAS6, GATA2, GATA4, GATA6, GBP1, GBP6, GCA, GCNT1, GCNT2, GCNT4, GDA, GDI1, GEM, GGH, GGT5, GHRH, GJA1, GJD4, GLI3, GLIPR2, GLIS2, GLRX, GLTP, GMFG, GNA13, GNA14, GNA15, GNAI2, GNAQ, GNB2, GNB4, GNS, GPBP1L1, GPD2, GPM6A, GPR107, GPR137C, GPR141, GPR15, GPR31, GPR33, GPR68, GPR82, GPR83, GPT2, GRAMD2A, GRIPAP1, GRK2, GRN, GSE1, GSKIP, GSR, GTF2B, GUCA2A, GULP1, GZMA, HACD1, HAPSTR1, HBEGF, HCAR1, HCFC1, HCK, HEBP2, HELZ2, HEPACAM2, HERC5, HERC6, HERPUD1, HES4, HFE, HHEX, HHIPL1, HIF1A, HIP1, HIPK3, HK2, HK3, HLF, HLTF, HLX, HMGB2, HMOX1, HNRNPF, HNRNPH2, HORMAD1, HP1BP3, HPS3, HS1BP3, HS3ST6, HSD17B1, HSD17B12, HSF4, HSH2D, HSP90AB1, HSP90B1, HSPA5, HSPB1, HSPB8, HSPH1, HTATIP2, HYCC2, HYDIN, ICAM1, IDO1, IDO2, IER2, IER3, IFI44, IFI44L, IFIH1, IFIT2, IFIT3, IFIT5, IGFBP4, IGFBP5, IGSF3, IGSF6, IL10, IL10RA, IL10RB, IL12B, IL13RA1, IL15, IL17RA, IL18RAP, IL1RAP, IL1RN, IL23A, IL27, IL36RN, IL38, IL4, IL4I1, ING2, INO80E, INSL6, IP6K1, IPCEF1, IQCE, IQSEC1, IQSEC3, IRF1, IRF2, IRF2BP2, IRF3, IRF5, IRF7, IRF9, IRS1, ISG15, ISG20, IST1, ITGA10, ITGAM, ITGB2, ITGB7, ITIH2, ITPRID2, ITPRIP, ITSN1, JAK2, JDP2, JMJD6, JOSD2, JUNB, KALRN, KANK2, KANSL1L, KAT2A, KBTBD12, KCND1, KCNE3, KCNH4, KCNJ14, KCNJ2, KCNQ1, KCTD13, KEAP1, KIAA1755, KIF14, KIF1B, KIF5C, KL, KLF15, KLF4, KLF6, KLHDC8B, KLHL25, KLRF2, KMO, KPNA4, KYAT3, KYNU, L3MBTL4, LACTB, LAG3, LAMA4, LAMB1, LAMB3, LAMB4, LAMP1, LAMP2, LAMTOR2, LAP3, LARGE1, LASP1, LCN2, LCP2, LEPR, LGALS3BP, LGALS8, LHFPL2, LIF, LIMCH1, LIMK2, LIN7A, LIPE, LIPG, LIPM, LIPT2, LITAF, LMNTD2, LMO2, LONRF3, LPAR1, LPAR2, LPIN2, LRATD2, LRP10, LRP3, LRP8, LRPAP1, LRRC2, LRRC75B, LSM6, LTA4H, LTBP4, LTBR, LTC4S, LTF, LUM, LY6E, LY86, LY96, LYL1, LYN, LYNX1, LYRM1, LYVE1, LYZ, MAB21L3, MACC1, MACROH2A2, MAEA, MAFB, MAFF, MAFK, MAGI3, MAL, MAN1A1, MANF, MAP2, MAP3K8, MAP3K9, MAPK14, MARCKSL1, MARCO, MARF1, MAST3, MATCAP2, MATK, MAX, MBOAT7, MCL1, MCTP2, MDK, MDM2, ME1, MEF2A, MEFV, MEIS2, MEOX1, METRNL, METTL1, MGAT2, MGAT5B, MICU1, MIDN, MIER1, MILR1, MISP, MITF, MKLN1, MLC1, MLXIP, MLXIPL, MMP1, MMP25, MMP8, MMS22L, MOB3B, MOB3C, MORC3, MOV10, MPEG1, MPST, MRAP2, MRAS, MRC1, MS4A2, MSN, MSR1, MSRA, MSRB2, MTCL1, MTF1, MUL1, MUSK, MVB12B, MVP, MX1, MX2, MXD1, MXRA5, MYADM, MYD88, MYH11, MYL2, MYO1F, MYO3A, MYOF, N4BP1, NAGLU, NAMPT, NAV1, NBN, NCF1, NCOA3, NDE1, NDEL1, NDRG1, NELL2, NEO1, NETO2, NEURL3, NFAM1, NFATC1, NFE2, NFIL3, NFKB1, NFKB2, NFKBIA, NFKBIE, NFX1, NHS, NINJ1, NKX3-1, NLRC5, NLRP3, NMI, NNMT, NOD1, NOD2, NOTCH1, NPC2, NPFFR1, NPNT, NPRL3, NR1H3, NR4A1, NRP2, NSL1, NT5C3A, NTAN1, NUAK1, NUB1, NUCB1, NUCB2, NUDT3, NUDT9, NUMB, NUP205, NXN, NXT2, OAS1, OAS2, OAS3, OASL, OAT, OCRL, OLFM1, OLR1, OMD, OPN3, OPTN, OR51E2, ORC2, ORC6, OSBP2, OSBPL11, OSBPL9, OSCP1, OSGIN1, OSM, OSR1, OTUD4, OTX1, OVGP1, OXCT1, P2RX4, P2RX7, P2RY1, P2RY11, P2RY12, P2RY13, P2RY14, P2RY6, PACSIN2, PADI2, PAG1, PAIP1, PAK1, PAM, PAMR1, PANK1, PANX1, PAPSS2, PAQR8, PARM1, PARP11, PARP12, PARP14, PARP15, PARP3, PARP4, PARP8, PARP9, PARVA, PAX8, PCBP1, PCGF5, PCNX1, PCSK6, PCYT1A, PDCD1, PDCD1LG2, PDCD6IP, PDE10A, PDE4A, PDE4B, PDGFA, PDGFC, PDGFRA, PDGFRB, PDGFRL, PDIA3, PDIA4, PDIA6, PDLIM3, PDLIM4, PDZD2, PELI1, PERP, PEX11B, PFKFB4, PGCKA1, PGLYRP1, PGM1, PGM2L1, PGM5, PGPEP1, PGS1, PHACTR1, PHF11, PHTF1, PIAS1, PIK3AP1, PIK3CA, PIK3R5, PIM1, PKD2, PKM, PKP1, PLA1A, PLA2G4A, PLA2G7, PLAGL2, PLAT, PLCB1, PLD3, PLEK, PLEKHF2, PLEKHG3, PLEKHG6, PLEKHO1, PLIN3, PLOD1, PLOD2, PLOD3, PLPP2, PLPPR5, PLSCR1, PLSCR3, PLSCR4, PLSCR5, PLTP, PM20D2, PML, PMP22, PNP, PNPT1, POPDC2, POSTN, POU2F3, PPA1, PPIC, PPIH, PPM1N, PPP1R3B, PPP2R2A, PPP6R1, PRADC1, PRAG1, PRDM1, PRDM5, PRELP, PREX1, PRG4, PRKCD, PRLHR, PROM2, PRR16, PRR30, PRR5, PRRC2B, PRSS57, PRUNE2, PRXL2C, PSAP, PSEN2, PSMA2, PSMA6, PSMB10, PSMB2, PSMB8, PSMB9, PSME1, PSME2, PSME3IP1, PSMF1, PSTPIP2, PTBP3, PTGIR, PTGIS, PTK2, PTK2B, PTPN1, PTPN13, PTPN3, PTPRG, PTPRJ, PTPRM, PTPRO, PWWP2B, PYCARD, QTMAN, RAB11FIP4, RAB15, RAB1A, RAB20, RAB22A, RAB29, RAB32, RAB39A, RAB3D, RAB5A, RAB7A, RAB8A, RAB8B, RAB9A, RAC1, RAC2, RAD52, RAG1, RAG2, RAI14, RALB, RAP1GAP2, RAPGEFL1, RARA, RASGEF1A, RASGEF1B, RASGRP4, RASL11A, RASSF4, RASSF5, RASSF9, RBBP6, RBBP8, RBCK1, RBM43, RBM47, RBP7, RBPJL, RBPMS, RC3H2, RELA, RERE, RET, RFT1, RFX5, RGL1, RGMB, RGS1, RGS19, RGS3, RGS4, RHBDD1, RHBDF2, RHBDL3, RHOB, RHOG, RICTOR, RIGI, RIMKLA, RIMOC1, RIN2, RINL, RIPK1, RIPK2, RIPOR3, RND3, RNF114, RNF138, RNF139, RNF169, RNF20, RNF213, RNF24, RNF44, RNH1, ROPN1L, RP2, RPS6KA2, RPS6KC1, RRAS, RRBP1, RRM2B, RSAD2, RSPO1, RTP4, RUNX2, S100A12, S100A16, S100A8, S100P, SACK1A, SAMD4A, SAMD8, SAMD9L, SAMHD1, SAMSN1, SARDH, SASS6, SAT1, SBNO2, SCARB1, SCARB2, SCG3, SCLT1, SCN9A, SCNN1A, SCNN1G, SCPEP1, SCUBE2, SDC1, SDC2, SDF2L1, SDK1, SEC14L1, SEC23A, SEC23B, SEC24D, SEC31A, SEL1L3, SELL, SELP, SEMA3C, SEMA6B, SEMA7A, SENP8, SERINC2, SERINC3, SERPINB1, SERPING1, SERPINH1, SERTAD3, SEZ6L2, SFMBT1, SFTPC, SGCG, SGIP1, SGK1, SGK3, SGMS2, SH2D3A, SH2D3C, SH3BGRL, SH3BP2, SH3PXD2A, SH3TC1, SHFL, SHISA2, SHISA5, SHMT1, SHOC1, SHOX2, SIAH2, SIDT2, SIGLEC1, SIPA1L1, SKAP2, SLAMF8, SLC10A6, SLC11A1, SLC13A3, SLC15A3, SLC16A12, SLC16A13, SLC16A2, SLC16A7, SLC19A3, SLC1A5, SLC22A15, SLC22A23, SLC22A7, SLC25A11, SLC25A29, SLC25A37, SLC25A47, SLC25A48, SLC26A2, SLC26A8, SLC2A10, SLC2A12, SLC2A6, SLC30A1, SLC31A1, SLC31A2, SLC35A5, SLC35B2, SLC35F6, SLC35H1, SLC36A2, SLC39A8, SLC3A2, SLC45A4, SLC46A1, SLC4A4, SLC67A2, SLC6A12, SLC6A13, SLC6A6, SLC7A5, SLC7A8, SLC8A1, SLCO5A1, SLITRK2, SLK, SLX4IP, SMAD1, SMARCA4, SMC2, SMCHD1, SMPD3, SMPDL3A, SMTNL1, SNAP23, SNX10, SNX3, SNX6, SNX7, SOAT1, SOCS1, SOCS3, SORL1, SOS1, SP100, SP7, SPART, SPAST, SPATS2L, SPC24, SPI1, SPINT1, SPRED1, SPRY1, SRC, SRR, SRSF12, SSC5D, ST18, ST6GALNAC4, ST8SIA6, STAB1, STAP1, STARD13, STARD5, STAT1, STAT2, STAT3, STAT5A, STAU1, STEEP1, STIP1, STK10, STK17B, STK24, STK3, STK40, STN1, STOML1, STRC, STRIP2, STX11, STX12, STX17, SULF1, SULF2, SUPT4H1, SUSD6, SV2B, SVEP1, SYNDIG1L, SYNJ1, SYPL1, SYTL3, TAB2, TAB3, TAGAP, TAGLN, TAL1, TANK, TAP1, TAPBP, TAPBPL, TASL, TATDN1, TBC1D1, TBC1D16, TBC1D2, TBC1D23, TBC1D2B, TBC1D30, TBK1, TBPL1, TCF4, TCF7L2, TCIRG1, TCTN2, TDRD1, TDRD3, TDRD7, TENM3, TENT2, TENT4A, TENT5A, TEP1, TERF2IP, TET2, TFE3, TFEC, TGFB2, TGIF1, THAP1, THAP5, THBD, THBS3, THSD7A, THY1, TIAM2, TIFA, TIFAB, TIGD6, TIMP2, TIRAP, TJP1, TKT, TLCD1, TLE3, TLE4, TLNRD1, TLR1, TLR2, TLR4, TLR7, TM9SF2, TMBIM1, TMC5, TMCC3, TMCO6, TMED8, TMEM106A, TMEM127, TMEM140, TMEM150B, TMEM170B, TMEM176B, TMEM181, TMEM229B, TMEM255A, TMEM268, TMEM51, TMEM52B, TMEM86B, TMEM92, TMEM98, TMPRSS2, TNFAIP2, TNFAIP3, TNFAIP6, TNFRSF14, TNFRSF1A, TNFRSF1B, TNFSF10, TNFSF13B, TNFSF15, TNFSF18, TNIP1, TNIP3, TNS1, TNS2, TNS3, TNS4, TOM1L1, TOP1, TOR3A, TP53I11, TRAF2, TRAFD1, TRANK1, TRAPPC11, TREM2, TREX1, TRIB1, TRIM14, TRIM2, TRIM21, TRIM22, TRIM25, TRIM36, TRIM38, TRIM56, TRIO, TRIOBP, TRMO, TRPC3, TRPM4, TRPM5, TSC22D2, TSC22D3, TSEN34, TSHZ3, TSPAN2, TSPAN8, TTC23, TTC31, TTC33, TTC9C, TTLL6, TTLL8, TTYH3, TUBB6, TUFT1, TULP4, TXLNB, TXN2, TXNDC5, TXNIP, TXNL4B, TYK2, TYW2, UBA7, UBAP1, UBAP1L, UBE2A, UBE2D1, UBE2L6, UBE2Q1, UBE2Z, UBTD2, UEVLD, UGCG, UGP2, UNC93B1, UPK1B, UPP1, USF1, USP12, USP15, USP25, USP35, UVRAG, VAC14, VAMP5, VAPA, VASH2, VASP, VAT1, VCPIP1, VLDLR, VMP1, VPREB1, VPS13A, VPS26C, VPS35, VPS36, VPS54, VRK1, VSIG4, VTA1, VWA5A, VWCE, WARS1, WDFY3, WDR25, WDR45B, WDR55, WLS, WNK1, WT1, WWC2, WWTR1, XDH, XIAP, XPNPEP2, XPO1, XPO6, YAF2, YDJC, YWHAE, YWHAZ, ZBTB16, ZBTB18, ZBTB9, ZC3H12C, ZC3HAV1, ZCCHC12, ZCCHC2, ZCCHC24, ZEB2, ZFAND4, ZFP36, ZFPM2, ZNF174, ZNF175, ZNF276, ZNF366, ZNF382, ZNF467, ZNF503, ZNF516, ZNF597, ZNF618, ZNF628, ZNF641, ZNF654, ZNF697, ZNF710, ZNFX1, ZSWIM4

Column: mmc2.xlsx-TableS1-Unnamed_5
Caption: uninfected controls. Among different sets of DEGs identified over time in females and males (**Tables S1**)  Table S1. Female ferrets: Differentially expression genes, related to Figure 2
Genes (1162): A1BG, AAMDC, ABCA2, ABCA6, ABCB9, ABCC6, ABCC8, ABHD15, ABHD16B, ABHD8, ABLIM1, ACAP3, ACD, ACE, ACP7, ACRV1, ADAM19, ADAM28, ADAM9, ADAMTS1, ADCY5, ADCYAP1R1, ADD3, ADGRB2, ADGRD2, ADGRF1, ADGRL1, ADGRV1, ADORA2B, AFF3, AFMID, AKAP5, AKTIP, ALAD, ALDOC, ALG13, ALPK2, AMN1, AMOT, AMT, ANGEL1, ANKAR, ANKFN1, ANKRD13B, ANKRD23, ANKRD24, ANKRD34A, ANKRD6, ANKS3, ANO7, ANO8, ANO9, ANP32E, ANTKMT, ANXA9, AP3M2, APBA2, AR, ARC, ARF5, ARHGAP33, ARHGAP35, ARHGAP42, ARHGEF10, ARHGEF19, ARHGEF37, ARHGEF5, ARL10, ARL13B, ARL4C, ASB1, ASB2, ASIC4, ATM, ATMIN, ATP2B3, ATP8B1, AUTS2, AXIN2, AZGP1, B3GALT2, B3GNT5, B4GALNT4, BACE1, BACH2, BAIAP2L2, BAIAP3, BANK1, BBOF1, BBS10, BBS2, BBS7, BCAR1, BCL11B, BCL9L, BDH2, BEGAIN, BEND3, BGLAP, BICD1, BICDL1, BIN1, BLM, BMP2, BMP4, BMPR1A, BPGM, BPHL, BPIFB3, BPIFC, BTLA, C10orf90, C11orf42, C16orf46, C20orf96, C3orf18, CA4, CA9, CABLES1, CABP7, CACNA2D2, CACNB1, CADM4, CADPS2, CALCOCO1, CAMK2G, CAMSAP3, CARD14, CARF, CASTOR1, CAVIN3, CBX2, CBX7, CC2D1A, CCDC107, CCDC136, CCDC149, CCDC159, CCDC175, CCDC181, CCDC32, CCDC39, CCDC8, CCKBR, CCR6, CCR7, CCR8, CCSER2, CD101, CD19, CD28, CD300LB, CD3D, CD3E, CD3G, CD4, CD40LG, CD5, CD6, CD84, CDADC1, CDAN1, CDC25B, CDCA7L, CDH3, CDHR3, CDIN1, CDK2, CDK2AP1, CDKL1, CELSR2, CEMIP2, CENATAC, CENPO, CENPT, CEP120, CEP131, CEP162, CEP170B, CEP192, CEP250, CEP290, CEP72, CEP97, CERK, CFAP119, CFAP20DC, CFAP69, CFAP70, CHCT1, CHD7, CHEK2, CHIA, CHIC1, CHL1, CHPF, CHST1, CHST10, CHST14, CHST15, CHST2, CHTF18, CIBAR1, CILK1, CILP2, CISD3, CITED1, CKMT2, CLCN1, CLCN2, CLDN4, CLEC11A, CLGN, CLIC6, CLIP4, CLOCK, CLYBL, CMA1, CMTM2, CNR2, COBL, COL11A2, COLQ, CPAP, CPB2, CPD, CPLANE2, CPXM1, CRAT, CRIP2, CROCC, CROT, CRYBB1, CRYL1, CSGALNACT1, CSTPP1, CTBS, CTC1, CTLA4, CTPS2, CTSF, CTSW, CUL7, CUX2, CXCL14, CXCL8, CXCR3, CXCR5, DAAM1, DAPL1, DBN1, DBP, DBR1, DCLRE1B, DCST1, DCSTAMP, DDB2, DDC, DDR1, DDTL, DEF8, DEPDC7, DESI2, DGKA, DHCR7, DHH, DHRS11, DHX40, DHX57, DIPK1B, DIS3L, DIXDC1, DLG4, DMAC2L, DMPK, DNAAF1, DNAH2, DNAH6, DNAH7, DNAH9, DNAJB2, DNAJC17, DNAJC18, DNAJC27, DNAJC28, DNAJC9, DNHD1, DOCK3, DOK4, DPH6, DPM3, DRC1, DRC3, DRC4, DRC9, DTX1, DTX3, DTX4, DUSP7, DVL2, DYRK2, DZANK1, DZIP3, E2F2, EDA, EDAR, EDNRA, EFCAB5, EFCAB7, EFCAB8, EFEMP2, EFNB1, EGFL8, EGR3, EIF2B3, ELAPOR1, ELMOD1, ELOVL4, ENDOV, ENO2, ENPP1, ENTPD1, ENTPD2, EOGT, EOMES, EPB41, EPB41L5, EPHX3, EPS8L3, ESM1, ESR2, ESRP1, ETS1, ETV2, EXD1, EXD3, EXOSC8, EXTL2, EZH1, F10, F12, F2RL1, F7, FAHD2A, FAM114A1, FAM117A, FAM131B, FAM151A, FAM161A, FAM237B, FAM81A, FAN1, FANCC, FANCG, FASTKD3, FBXL16, FBXL17, FBXO24, FBXO41, FCER2, FCSK, FECH, FEN1, FER1L5, FERMT1, FGFR3, FGFR4, FIRRM, FKBP14, FKBP1B, FKBP7, FLNC, FLT4, FMNL3, FN3K, FOS, FOSB, FPGS, FRMD5, FRS3, FST, FUCA1, FUT4, FZD3, G2E3, GAL3ST3, GALNTL5, GAN, GART, GATM, GCFC2, GCM1, GCNT3, GDPD1, GEMIN4, GFPT2, GGA2, GGT7, GID4, GINS3, GINS4, GLCE, GLI1, GLIPR1L2, GLMN, GNAI1, GNPNAT1, GPATCH11, GPC2, GPC3, GPHA2, GPLD1, GPR157, GPR162, GPR171, GPR19, GPR25, GPRASP1, GPRASP2, GPRIN3, GPSM1, GPX1, GRAMD1C, GRB14, GRB7, GRIK5, GRIN3B, GRK4, GSPT2, GSTCD, GTF3C1, GTF3C2, GTPBP8, GZMK, HACL1, HAUS1, HAUS3, HAUS5, HDAC7, HDAC9, HDDC3, HDX, HELLS, HELQ, HES1, HIP1R, HLA-DMA, HOOK1, HOXA5, HOXA6, HR, HRH2, HS3ST3B1, HSD11B1L, HUS1, HVCN1, ID3, IFITM5, IFNGR1, IFNLR1, IFT74, IFT80, IFT81, IFT88, IGFL3, IGSF10, IGSF11, IKZF4, IL11, IL17RC, IL17RE, IL22RA1, IL23R, IL33R, IL6, IL6ST, IMMP1L, INHBB, INKA2, INTS14, INTS6L, IQCB1, IQCH, IQCN, IQGAP2, IRF6, ISLR, ITGB3BP, ITM2A, JADE1, JAKMIP1, JAKMIP2, JAML, JCAD, JMJD7, KANK3, KBTBD3, KCNAB3, KCND3, KCNIP2, KCNJ11, KCNJ15, KCNMB3, KCNMB4, KCNN2, KCNQ4, KCP, KCTD7, KEL, KHK, KIAA1328, KIAA1549, KIAA1958, KIF1A, KIF5A, KIF7, KIFC2, KLC3, KLHDC1, KLHL11, KLHL14, KLHL17, KLHL22, KLHL26, KLHL42, KNCN, KRABD2, KRABD3, KRT80, L1CAM, LAT, LAX1, LCA5, LCK, LCN12, LCT, LDHD, LDLR, LDLRAP1, LEF1, LIN7B, LMBR1L, LMTK1, LOXHD1, LOXL3, LPAR5, LPCAT4, LRFN4, LRGUK, LRRC1, LRRC23, LRRC34, LRRC71, LRRC74B, LTA, LTBP3, LURAP1, LY6G5C, LY6G6C, LZTS2, LZTS3, M1AP, MACF1, MAGED1, MAGEH1, MAGIX, MALSU1, MALT1, MAMSTR, MAN1C1, MAN2A2, MAP2K6, MAP7, MAPK8IP2, MAPKBP1, MAPRE3, MAPT, MARVELD2, MBLAC2, MCM5, MED15, MEF2B, MEF2C, MEIOB, METAP1D, METTL21C, MFSD6L, MGAM, MGARP, MIMS2, MINDY1, MIS18A, MIS18BP1, MISO1, MKS1, MLLT6, MLNR, MMACHC, MOGAT1, MORN4, MPHOSPH9, MPP3, MPP7, MPZL2, MPZL3, MROH8, MS4A7, MSH2, MSRB3, MSS51, MTBP, MTERF2, MTFMT, MTMR2, MUS81, MXD3, MYCBPAP, MYEF2, MYF6, MYL10, MYO16, MYO1C, MYO1H, MYOZ3, NAA16, NAA40, NAB2, NAE1, NAGA, NAP1L3, NAPB, NAPEPLD, NAV2, NCALD, NCAPD3, NCKAP5L, NDST1, NDST3, NDUFAF6, NECAB2, NEDD4, NEFH, NEK3, NFATC2, NFRKB, NGEF, NHEJ1, NHSL3, NIPSNAP1, NIPSNAP2, NKPD1, NLRC3, NLRC4, NLRP14, NME4, NME5, NMS, NOG, NOP14, NOP9, NOTCH3, NOX1, NOXA1, NPAT, NPDC1, NPHP1, NPR1, NPR2, NPRL2, NR3C2, NRP1, NRXN2, NSMF, NT5E, NTHL1, NUDT12, NYNRIN, OCIAD2, OCLN, ODAD1, ODF2, ODF2L, OLFML3, OPHN1, OR52B2, ORC1, OSBPL6, OSTN, OTUD3, PACSIN3, PALM3, PAPLN, PAQR9, PARD6B, PARP2, PASK, PATJ, PAXX, PBX4, PBXIP1, PCBP4, PCDHGA7, PCSK5, PDCD4, PDE1B, PDE2A, PDE4D, PDE6C, PDE9A, PDGFB, PDK1, PDZD7, PEAR1, PECR, PEX11A, PFN2, PGAP2, PGAP4, PGBD1, PGBD2, PGLYRP2, PHETA2, PHLPP2, PHOSPHO2, PHTF2, PIANP, PIK3R6, PITHD1, PIWIL4, PJA1, PKD1, PLA2G10, PLA2G6, PLB1, PLCL1, PLD2, PLEKHA5, PLEKHG5, PLEKHN1, PLPP7, PLXNB1, PLXND1, PMEL, PMEPA1, PMM1, PNMA6A, PNMA8A, PNPLA7, POC1A, PODNL1, POFUT3, POGLUT2, POLA1, POMGNT1, POP5, PORCN, POU6F1, PPARA, PPEF1, PPFIA4, PPP1R3E, PPT2, PRKCZ, PRKRA, PROK2, PROX1, PROX2, PRPF40B, PRR12, PRRT1, PRRT2, PRXL2B, PSAT1, PSD, PSD2, PSPH, PTCH1, PTCH2, PTGS2, PTPA, PTPRB, PTPRF, PTPRN, PTPRT, PTPRU, PTPRZ1, PVRIG, PXK, PXMP2, PXMP4, PYGO1, PYROXD2, QSER1, RAB36, RAB37, RAB3A, RAB40B, RABEP2, RAC3, RAD18, RAD51, RADIL, RARS2, RASD1, RAVER2, RBFOX2, RBL1, RBM11, RBM3, RCAN3, RCCD1, RCE1, RCN3, RD3, RDM1, RELL1, RESF1, RETNLB, RETSAT, RFC5, RGCC, RGS11, RGS14, RGS2, RGS22, RHBDL1, RIBC1, RIC3, RILPL1, RLIG1, RMND5A, RMP64, RNF123, RNF212, RNF215, RNFT2, RORA, RPH3A, RPL22L1, RPL3L, RPP21, RPP38, RPS6KA5, RPS6KB2, RPS6KL1, RRAGD, RRAS2, RTTN, RUBCNL, RWDD3, RYK, S100A1, S1PR1, S1PR5, SAAL1, SAG, SAMD10, SAMD11, SAMM50, SAP25, SAT2, SCAI, SCARF1, SCG5, SCLY, SCN2B, SCN4A, SEC31B, SEMA4F, SEMA4G, SEMA6C, SEPSECS, SEPTIN8, SERINC5, SERPINE1, SESN2, SESN3, SETD6, SFMBT2, SFTPB, SFXN2, SFXN3, SFXN4, SGCB, SGCE, SGF29, SGSM1, SGSM2, SH3BP5, SH3YL1, SHANK2, SHE, SHROOM1, SHROOM2, SHROOM3, SIGLECL1, SKAP1, SLAIN1, SLAMF9, SLC12A1, SLC12A2, SLC12A8, SLC14A2, SLC15A2, SLC16A4, SLC16A6, SLC18B1, SLC19A2, SLC22A17, SLC24A5, SLC25A23, SLC25A27, SLC25A35, SLC25A4, SLC25A42, SLC26A1, SLC27A5, SLC29A1, SLC29A4, SLC2A5, SLC34A3, SLC35E3, SLC35G2, SLC38A1, SLC38A5, SLC39A2, SLC41A1, SLC43A3, SLC4A7, SLC5A5, SLC5A6, SLC6A3, SLC75A1, SLC7A6, SLC9A7, SMAD6, SMAD7, SMYD5, SNCB, SNUPN, SNX22, SNX29, SNX8, SOCS2, SORBS3, SOX30, SOX8, SPAG1, SPATA24, SPATA31G1, SPATA6L, SPATA7, SPC25, SPEG, SPHK1, SPMAP2, SPMAP2L, SPON1, SPTBN4, SRRD, SRSF5, SSBP4, STAG3, STAMBPL1, STAT4, STIM2, STK38, STK39, STKLD1, STRA6, STRA8, STX19, STX6, SUGCT, SULT1C4, SUV39H1, SV2A, SYDE2, SYNE2, SYP, SYT17, SYT2, SYT8, TAC1, TAF9B, TAMALIN, TAMM41, TARS3, TAS1R3, TBC1D10B, TBC1D25, TBC1D4, TBX18, TBXAS1, TCEA3, TCF19, TCF7, TCTN3, TDP1, TDP2, TEAD2, TEKT2, TERT, TESPA1, THEMIS, THNSL2, THRA, THYN1, TIAM1, TICRR, TIE1, TKTL2, TLCD2, TLE7, TM7SF2, TMCC2, TMEM132A, TMEM134, TMEM141, TMEM150C, TMEM171, TMEM190, TMEM201, TMEM204, TMEM220, TMEM225B, TMEM235, TMEM269, TMEM273, TMEM278, TMEM38A, TMEM39B, TMEM53, TMEM59L, TMEM62, TMEM65, TMEM71, TMEM8B, TMEM9, TMPRSS13, TMPRSS5, TNF, TNFSF11, TNK1, TP53I13, TP53TG5, TP73, TPCN1, TPM2, TPRG1, TRAF3IP3, TRERF1, TRIM10, TRIM13, TRIM3, TRIM37, TRIM39, TRIM46, TRIM58, TRIM65, TRNP1, TRPC1, TRPM3, TRPV1, TRUB1, TSPAN1, TSPYL2, TSPYL5, TTC16, TTC19, TTC21B, TTC34, TTC38, TTC4, TTLL1, TUBA4A, TULP2, TXK, UBASH3A, ULK3, ULK4, UNC45B, URGCP, USP1, USP13, USP50, USP51, USP54, UXS1, VAMP1, VANGL2, VDR, VMA22, VPS37D, VWA5B2, WBP2NL, WDHD1, WDR53, WDR54, WDR6, WDR64, WIPF3, WSCD2, XYLT2, YPEL1, ZAN, ZBTB46, ZBTB47, ZC2HC1C, ZC3H8, ZCCHC4, ZDHHC14, ZFHX2, ZFP2, ZFP3, ZFP69, ZFYVE9, ZHX3, ZKSCAN2, ZMAT1, ZMYM3, ZNF157, ZNF180, ZNF182, ZNF2, ZNF219, ZNF229, ZNF285, ZNF287, ZNF300, ZNF319, ZNF345, ZNF354B, ZNF354C, ZNF365, ZNF383, ZNF395, ZNF449, ZNF461, ZNF512B, ZNF527, ZNF570, ZNF571, ZNF575, ZNF576, ZNF630, ZNF639, ZNF652, ZNF662, ZNF667, ZNF711, ZNF774, ZNF831, ZNF835, ZNF875, ZNRF3, ZP1, ZPBP2, ZSCAN2, ZSCAN26, ZSCAN30, ZSWIM7
